Paper: PMC13753672 (part 61 of 61)
Source: Rummagene, which extracts columns of genes from supplementary tables. Genes are given as human symbols even where the study used another organism, and not in the table's order.

Column: PTR-40-6154-s001.xlsx-Sheet1-Unnamed_213
Genes (1876): ZC3H7A, CCDC88A, RTP4, DYNC2H1, CHD9, CCNA2, FMR1, COL5A2, MAP4K3, ARHGAP33, PORCN, ANKRD55, MAN2C1, ATP1B2, FADS1, ODF2L, RBM3, ITGB3BP, ASPA, RRAS, PPBP, STX1B, TMED5, GNPTAB, FAM229B, UBD, TPX2, PLEKHA2, MAP1B, ABCC3, ESCO2, CCDC39, NPR3, TBC1D8B, MPP2, GBP6, GPR75, GFRA2, SERPINF1, NEDD4, SHPK, RNF213, NRGN, LGALS1, LMBRD2, SELENOW, IFI44, CCAR1, RGS20, CYP11B1, FLRT2, PLXNA4, PRSS27, ANLN, MYL6, IGFBP7, KMT2E, STAP2, USP2, GARIN1B, ANKRD13D, C4B, PTCH2, DNM3, DPEP2, SSBP2, APBA1, STAT2, ZFP36L1, SYCP1, PYROXD2, CCDC90B, FADS3, STAT1, HCFC1R1, RNASEL, INPP1, UBA7, MYH10, PCDHGC5, PAQR7, BDKRB1, CHRD, NCAPG2, RGS3, ESR2, ANXA8, CHM, DEK, MXRA8, SPRY1, RAC3, RBM41, SEPTIN11, MAGI3, DRAM1, MAPK11, VGLL3, SPARCL1, DAAM2, EPOR, HSD11B1, TCEA3, PPP3CA, LAMA5, BCL11B, MBD4, PTBP2, FHIP1A, IL6, HDGFL3, ACTA2, FRK, ZFPM2, TSC22D3, GNG12, NRP2, LENG8, LRRC27, AGER, DDO, USP34, ANKRD37, FZD5, ADAMTS10, PSRC1, RASA1, ISM1, COLEC12, PBX1, ZC3H6, BMAL2, PAK3, TENT5B, HOXC13, LXN, COL6A2, CXXC4, MYMX, PWWP3B, AMN1, STEAP4, DHX58, GBP2, RBM4B, ECSCR, IP6K3, EPB41L4B, COPS2, STC2, SAMD12, NTN3, ADAM12, TPM1, CCN4, SLC4A4, ARMCX4, PLPP5, SPATA24, FGF23, H4C11, ANK2, ANKRD16, SMOC2, FUNDC2, LY6D, COL20A1, RECK, ZNF431, TSGA10, ID4, PPIG, CREB5, ARMH1, PRRX1, PLA2G4B, PTMS, SHCBP1, GFRA1, SEC14L5, NHSL2, NEMP2, FMN1, PLEKHA4, HOXA3, LSS, GRIA1, MARCHF7, GALNT18, PPFIBP2, PLAC1, FSD1L, SLC39A13, AP1S2, ARHGAP29, GPX1, CD46, NSD1, PCK2, CP, RASL11A, IL1RAP, ZGRF1, EMC2, LBP, CD2AP, CALML4, ANGPT1, INSIG1, MTMR7, PLXNA3, NEK8, CLYBL, MYLK, FLT1, MYSM1, ALG6, HAS2, SAP25, PPP1R3C, PTX3, EBF3, FAM162A, METTL27, TCP11X2, PKNOX2, SHANK1, TMSB4X, CHMP4C, COL16A1, COLQ, GABRE, MTSS2, FOXRED2, PPP2R3A, CRACR2A, RBM20, LRRC55, CDH13, TTC14, COL3A1, FBLN5, OAZ3, GULP1, CASP4, HECTD2, MMACHC, BUB1, KLHDC8B, FAM156A, SCARA3, B2M, PRELP, COL1A1, BOD1L1, ZNF414, ACAT1, NUSAP1, TFAP2A, LRP2BP, SULT1A1, G2E3, LCN2, SOX9, ECHDC2, GPR135, CEP290, ADGRA2, LACC1, ARHGEF28, NID2, RASSF2, ITGA1, NPY1R, CD38, MYO7A, MID1, VEGFC, PIGP, CCL11, UPF2, ACTA1, ABLIM1, CDKL2, PLSCR2, MARCKS, IRF7, DSTN, C1QTNF5, ZUP1, TRIL, PMVK, PLEKHH2, ZDHHC9, CMPK2, PCDHGA6, MYO9A, MMP9, KLF12, CXCL12, CCNG2, CASP14, RGS2, PAPOLB, LPIN1, NFIB, OGT, DENND2D, RYR1, NEB, SAPCD1, CLEC2D, TNFRSF25, EFHC1, SKA2, EHD3, FABP5, TPPP3, WT1, WNT10B, ARAP1, LAMB3, C3, GAMT, ALDH6A1, ACKR3, BRWD3, AOC1, SLC27A3, PRELID2, RSF1, SCARF2, SLC29A1, LGI4, ITGA11, CDKL5, MEGF6, PCOLCE, CDKN1B, NPPB, EEIG2, COL6A1, DYNLRB1, CXCL16, PLEKHN1, TCEAL9, GPHA2, PDGFRA, OPLAH, UPF3B, CHST12, PCYT2, CARD10, TMEM95, PHYHIPL, S100A11, RASSF4, ERCC6L2, PDGFB, OCRL, TASOR, CD80, P2RY6, SDC3, GPR88, TRPV2, MICAL1, TET2, SERPINC1, EML1, SLC1A5, ATR, MMAB, PSMB8, B3GNT9, ARNT2, PCDHGA3, ZAN, BMF, SLC9A9, SHPRH, FYB1, ASS1, ETV1, CYB5R3, SSB, PCDHGB7, TBXA2R, ROR1, COL18A1, CEP162, SYNGAP1, ARHGAP18, PBRM1, BAHCC1, HMGN5, KIF23, PLEKHG2, TCF7L1, DRC8, DDR2, RNASE10, H2BC8, ANXA3, ZCCHC7, TBC1D19, GDPD5, CYFIP2, ABRACL, CPA1, DQX1, FDFT1, TUBB3, ADAMTS15, PAPPA, ACP3, SEPTIN7, PARPBP, RTL1, PGGT1B, FBN1, DCLK1, GBP7, CBLN3, ZFAND4, ZKSCAN8, NAPSA, MBLAC2, CDKN3, OGN, GRB14, TOP2B, OSBPL8, EGR2, PRODH, ADAMTS6, ANKRD44, FN1, TCEAL1, TRPS1, UVSSA, GP1BB, MECOM, DHCR7, NUAK2, IDI1, MUC1, RORC, TST, KCND1, FHL1, MASP1, SPATA20, CDKN2C, KIF26B, HEMK2, APP, IFT25, NPM1, ESF1, HSP90B1, DOCK1, PCYT1B, DTX3, PARP14, ATP7B, MBD6, LGALS2, ACTG2, ITGB4, GSTT1, BMPR2, LDHA, DBT, NOG, EGLN3, FAM13C, LSP1, HOXA2, MYBL1, NCALD, SLC25A36, WNT5A, EPAS1, SACS, CACNA1A, LIN28B, SOX11, GAS6, STC1, DIRAS2, ID1, P4HA2, ABCA9, THOC2, AFAP1L2, PI15, MFAP4, TAP1, CC2D2A, GDPD2, WNT6, EPHA4, MAB21L3, XPNPEP2, HSF2BP, PDK1, PRCD, CASK, LMO4, HYKK, PDE1C, LPCAT2, CYP46A1, ACOT11, IFIT3, CETN3, CLK1, SMCO3, SPIB, ACAT2, UPK3B, ZBTB20, ASCC3, VMA21, PTS, CELF3, RNASE4, WARS2, CNTLN, CFP, TPM4, FDPS, APPL1, SMAD9, MAP2, VCAM1, BST1, PRSS53, NHLRC4, LRRC4B, SH3KBP1, HERC6, PCMTD1, AHDC1, PAOX, HSD17B7, MORN2, NHS, EDNRA, PALLD, KNL1, CALCRL, SERTAD4, IGF2, ARHGAP5, SCD5, ZKSCAN3, NAPRT, HRH2, IL18, FLYWCH2, VCAN, CFAP210, GLT8D1, CROCC2, CYP39A1, PRUNE2, CFB, EDN1, SCD, TMSB10, KCNK3, MFAP5, FRAS1, H1-2, MIS18BP1, MAGED2, OSGEP, CPEB1, EFCAB3, LRCH2, FKBP11, P4HA3, TAF1, RCN1, APOL6, SLC44A1, MAPT, NHSL1, KIF14, ESCO1, GPR17, COL5A1, PLPP3, OAS2, ABCG2, ZBTB41, NTRK3, DDAH2, DLX1, CPLANE2, OMD, GPSM3, ARHGEF10, MTERF2, FAM20A, BICC1, PGBD1, ADRA1D, ARID4B, CASP8AP2, SPATS1, CCDC66, SPACA6, MIIP, COL4A5, VEPH1, CD82, PRR22, CCDC122, CLMP, MSRB3, AKAP11, RANBP2, HOOK1, MAPK12, PARM1, TM7SF2, APOD, PLP1, OSTN, PIANP, ANPEP, GJC2, RFTN2, SPATA1, SYN3, EIF5B, LPP, S1PR1, GPC3, COPZ2, LCORL, LGALS4, CDON, COL6A3, NFIX, APLN, PAPSS2, STEAP2, SLC46A3, FBXO5, CBX3, BRD3OS, FAM43A, DHRS9, PHYH, LRIF1, TMEM14A, HMGCS1, BDNF, COMP, TIFA, CALU, NKTR, CYGB, POLK, VAMP5, TIA1, MYCBP, MID2, DUSP23, PRKAG3, SYNPO2, DNAJC22, IKBKE, ATRX, ANXA1, YME1L1, FXYD1, KNSTRN, SLC1A3, RP2, HAUS3, RCN3, TNFAIP8, PSD3, FER, A4GALT, HDX, CAV2, RNF144B, SMC6, CIT, PHPT1, MICU3, IL6ST, CENPE, ATP6V1G2, STAT3, ADHFE1, H1-3, NOS2, WRN, CCDC17, CCDC62, LCTL, SSBP4, CSRP1, SLC15A2, TRABD2B, HGF, ME3, TRERF1, ANG, GEM, SP140, GPR39, MTHFD2L, NEK6, ADAMTS7, PCDHB14, HP, JRKL, KLK10, SH2D3C, FIGNL2, DSEL, MXD4, GLIPR2, UBE3A, FAM107A, SEMA6A, SPP1, NRN1, EGFL7, SMIM40, BMAL1, DLK1, MSMO1, HDAC11, HCN3, ZBTB7C, NIBAN1, THAP2, MGST3, EPN3, CCDC74A, AOC3, CNTRL, GAS7, PAQR4, RHOV, OSR1, PTPRF, SIX5, TRIP11, MLLT3, GUF1, SYT12, ZFP62, FZD4, CTSO, MCTS1, NSRP1, CEP170, SH3TC1, GPX7, TNC, TSSK4, GSTM2, INTS6L, RSBN1L, FAS, ATG16L2, LAMB2, KIF21B, SVEP1, LAMA4, CASP1, PTPN6, FGFR2, MAN1C1, STARD10, GCC2, PLAU, TMEM191C, MGP, TBC1D32, LMCD1, MTURN, HIPK4, ZC2HC1A, UGGT2, ISG20, PLEKHF1, PRICKLE2, MAP2K6, MKI67, NDUFS4, AKAP12, LIPG, DRAM2, CCDC73, CLVS1, CD33, RFX3, RBP1, NUDT14, MCCC2, LIMS2, NEMF, STXBP3, PRR11, ARL11, CCDC18, SMIM1, PARVA, LCK, SMC3, PCDHGB6, PFKFB1, HIF1A, PRKG2, PIPOX, KDELR3, EBF1, COMMD10, RO60, YDJC, PHF19, SUSD1, FERMT2, PRND, F5, CCND3, EFNB1, OLFML2B, SLC8A1, KANTR, PIK3IP1, MYL9, RGS5, TLCD3B, JAM2, PCDHB15, TZMP1, SLF1, UBE2C, LY6S, DPY19L4, SLC12A2, SPN, COX6A2, CWF19L2, TNFRSF14, CREB3L2, SEMA3C, FBXO48, POFUT4, KATNAL2, CEBPD, MUSTN1, LYSMD3, PCDHGB1, PXMP4, FOXS1, PDE1A, CTH, SOCS2, PCDHGC4, NTN5, ARHGEF19, PARP9, DPYSL3, SAMD9L, CCDC152, DEPDC1, NNMT, PNISR, LMOD1, ARRDC4, S1PR3, PTK2B, CREB3L1, UNC13A, PDE8B, PCDHA5, CAPN11, PLAC8, TMX3, TCN2, CPEB2, GIPC3, NRBP2, CCBE1, ANGPT4, SLC18A2, ANKRD12, KIF20B, UNC13B, THY1, SLC2A6, GNAO1, RUSF1, ADAMTS5, S100G, LY6E, GPR176, IGFBP4, PCM1, SCAPER, CDH11, PRR33, P3H3, CFAP69, FAM169A, ARHGAP20, SCLT1, LIMD2, IL1RN, LDLR, SC5D, SLC17A9, THBS2, DES, KRT13, BDH2, MCAM, ZBED6, PIF1, TGFB3, STYX, FAH, H2BC4, SSBP3, MATR3, YES1, RGS8, AGT, ACACA, PI16, PIBF1, CD248, RASL12, UBE2L6, DTNA, ECT2, SLC12A5, KLHL33, TMEM44, SNCG, MAN2B2, ZNF292, ITGA6, CCDC89, APLP2, VWA5A, HLTF, CYP2S1, ITIH2, LIMA1, ROCK1, MPHOSPH8, SSPN, ANKRD26, MVD, CHML, PPM1H, PNRC2, SOCS3, AKAP9, BCO2, SUB1, SEMA6D, BNIP3, LDHD, COL11A1, PPIC, ITGBL1, P2RX7, GBP3, TNNT1, IGIP, CTBS, GBP4, NANOG, LTBP2, SLC5A9, CACNA1C, MANEA, CTSH, RB1CC1, NCAPG, FAM193B, CCL17, MX2, CFAP100, CAPN6, CYP1B1, ENO2, USP18, ZMAT1, FBLIM1, RESF1, SHROOM3, ARMCX1, CAPN5, IRF9, SSC5D, SPTBN1, IRX1, HSD17B14, NOTCH3, ZSCAN30, RTN4RL2, FAM114A1, TNNI3, REV3L, ARHGEF25, PRRC1, MND1, IFITM1, TAGLN2, PLCB1, IL36R, MAGT1, PHIP, LZTFL1, AMOT, TFPI, CAVIN2, GAS2, NOX4, RGL1, SLC2A13, ATP2A3, ORM2, CDCA3, NEIL3, BGN, AHR, IGLON5, SMC5, CCND1, RERG, COL6A5, MDM4, F8, FCHO2, PMP22, EMC9, KCTD15, SORBS2, IFT81, TXNIP, KIF6, RAB27B, PDZK1IP1, RTL5, CCND2, DZIP3, C1GALT1, ARHGEF39, CENPF, TRPM5, DEPP1, GPR146, HNRNPH1, AQP1, TMTC3, MASP2, COL1A2, ADAMTS12, CCNE2, TPI1, ADCY1, SLIT2, CEP295, VIM, SCAI, CCNB2, GGT6, PHKB, TIPE1, ZBTB37, ACADSB, CWC22, S100A1, TG, ADAMTSL4, CCDC28B, ACSS2, KLHDC8A, KRT15, FKBP3, PRPF39, PCDHB9, NXF3, MEIS1, TMC4, MAPK3, MUC2, B3GALNT1, SUSD2, OAS3, DGKA, DCHS2, ARHGAP11A, NR2F6, SPRED3, GDA, PAPPA2, VAMP2, ONECUT2, ADAMTS9, TUBB2B, TANK, NCKAP5, PRXL2A, TMEM176A, KIF11, SERPINE2, COX20, SLC7A3, TTK, CHIC1, SMC2, MTCP1, GLIS2, CDHR1, SCRN1, DNM1, RBMX, RBMS1, WASHC4, ZFC3H1, NAB2, GGT7, CD34, SLIT3, FGD2, RAPGEF5, IDH2, NOTCH1, FUT7, RHBDF2, TECR, SIK1, TAS1R2, TOP2A, SLC2A9, PRRG1, TGFBR3L, CLN3, GNG2, DRAXIN, HOXD3, IQGAP3, CEP112, ACVRL1, PPEF1, GPR162, CENPQ, DNASE1L2, ARHGAP19, KRT7, UTP14C, CAV1, GSAP, GXYLT2, NPFF, BRAF, CACNB4, COXFA4L2, PPP3CB, PSIP1, SARDH, CDH17, DIAPH2, MXD3, ARSJ, ZFP57, CCDC8, TASOR2, HIVEP3, FAM227A, CKAP5, RPGR, CX3CL1, PCDHB4, PLSCR4, NOL4L, PIK3C2B, CLU, MBNL2, ATOH8, CRYL1, LTBP4, TAF15, WNT4, FAT4, SLFN5, USP11, NFIA, PDE5A, CLIP4, TPR, PCDHGA8, SH3RF3, CORO2B, LCAT, SCN7A, SLC35G2, RPS6KA3, AP3B2, APOBEC1, ZEB2, ACRBP, MAF, ABCD1, KAZALD1, PTGER1, PPARGC1A, ZBTB26, DYNC2LI1, NCAM1, LDHB, TSPAN32, MAMDC2, NR2F2, CFAP46, SEMA3F, PKIA, IGSF9, DACH2, TMEM176B, TNFRSF18, CACNA2D1, NSDHL, RND3, TMEM263, RIPPLY1, LOX, CTXN1, MVK, VGLL4, H2BC9, DYNLT3, WNT2B, CELF5, UBA6, TIMP3, MAPKAPK3, TDRKH, RAB6B, ADAM9, HMMR, NR1D1, PEAR1, PHYHD1, WDR13, EFNA5, CD74, PANK3, PANK1, PFKFB3, CHN2, SCFD1, CIP2A, LOXL2, ABCB11, THPO, IRF5, CDO1, GLI2, GPER1, CAPS2, PHETA2, CDC42EP3, CSGALNACT1, ASPN, ZBTB4, CDC42EP5, H3C14, PLA1A, ECE2, IFITM3, RBM25, ADGRG6, TRAPPC6A, HSPB2, SCARA5, SLC25A23, PLCB4, JMJD1C, HMGCR, GATA3, SELENBP1, GPC6, NLRP2, CLDN19, ALDH1L2, IKBIP, PLEKHA6, KLHL28, COL5A3, NENF, SWT1, SPEG, RSRC2, PYCR1, TIMP1, LDB3, POSTN, ABCG4, DOCK11, CNGB1, GDPD3, CLCN6, KRABD3, MAN2A1, GPRIN3, ISLR, DNAAF3, KLK14, PLA2G7, ATXN1, IFITM5, SH2D6, THRA, KMT5C, CARNS1, CHPT1, AACS, PXYLP1, PRRX2, RNF207, TGFB1I1, TMEM45A, LPL, SGCD, MOV10, PDCD4, PKP1, EIF2AK2, ZBP1, EEA1, ABI3BP, ZKSCAN2, ARHGDIB, FNDC1, ULBP1, ENPP3, ZBTB8A, SIGIRR, RIF1, TUBA1A, DCXR, PLXNB3, PTPN13, MX1, ZFHX4, ZFYVE16, PPP4R3B, XIAP, MGA, GLS, FKBP1B, TM6SF2, PIMREG, TRIM65, KIF15, FAM135A, SNAI2, ADAM23, EPHB6, FCRLB, CCDC34, HOXD8, SLAMF8, LRRC17, RNF150, IQANK1, SQLE, NDRG1, EHF, TGFBI, LGALS3BP, GAS1, NEGR1, COL8A1, DGKI, KCNJ15, AFF3, MT-ND3, SYN2, SH3TC2, KDM7A, LRP1, CCDC82, PPP1R3B, P4HA1, CISH, PRDM11, BAIAP2L1, SDR39U1, RORA, ABCA4, MYLIP, ENAH, SELENOP, KRIT1, PLPP7, ILK, SH3RF2, PLEKHG4, TLR3, FAM124A, TSLP, NPAS3, ATP2B4, SFRP2, BTBD8, UNC13C, SESN3, TAF9B, PTN, CXCL5, LNX1, RAB11FIP2, SNED1, CKAP2L, COL4A6, GLIPR1, SMARCA1, TLR2, HOXD4, PCDH18, RAB30, CPED1, MASTL, FBLN1, ARAP3, VNN1, ENPP5, METAP1D, ZMYM5, FAR1, ECHS1, ZMYND15, NMI, STARD4, VILL, SEMA3B, KLF7, HID1, ARAF, ITGA2B, PCLAF, ADAMTS1, PLOD2, RAB3IL1, DHCR24, DISP2, NFATC4, DRC2, IL13RA1, FOXO6, TRPM7, ANAPC13, CASP12, THBS1, TMC3, CALHM5, NPNT, PSD4, TBL1XR1, GBGT1, LRRC32, LPAR4, JARID2, ATXN7L1, FXYD3, PCDHB7, TBX15, DNAJC19, CYP51A1, RBP2, SV2A, RBM26, HACD4, SLC16A4, KRTCAP3, PRC1, NBEAL1, OSR2, TAGLN, SAMHD1, P2RX3, ATAD5, TRIQK, LRRC75B, HACL1, LEKR1, RIGI, GJA5, CEP135, PITPNM3, GPR35, CSF2, PCDHGA1, HYLS1, CCNG1, SELENOM, MMP28, SPC25, ETNK1, CCDC184, SLC10A6, TLR1, ANXA6, IZUMO4, GHR, HTRA3, ADAMTS2, DLGAP2, ALPK1, CLDN2, TLN2, ALDOC, LCA5L, FILIP1L, ANP32A, SLC35F3, TRIB2, ATP2B1, SPON2, NYNRIN, TBX6, PNLDC1, AJM1, GPR85, ENOX1, ESYT2, OSMR, SERPINB8, SMC4, CXCL10, AQP3, PYGO1, PKD2, CEP192, NRG1, TNMD, PHACTR1, PDS5B, SVOP, CATIP, MMP2, RASGRP3, TNFSF12, ANKRD35, BDP1, RGS4, PLPPR3, MYCL, XKR5, VEGFD, SVIL, RAB36, INHBA, ADAMTS14, SPATA6, ARMC2, TNR, PCDHB13, IKZF2, ADGRD1, CETN2, IL34, DTX3L, IL1R1, MBNL1, PDGFRL, PPL, HSPG2, SYT13, ZFP37, KCNN3, GREM1, VDR, EPM2A, CPQ, KIF18A, PID1, CELF2, SGCE, HOOK3, SERPING1, SYNM, PRSS23, TK1, PLD1, NEXN, SPDYA, NAALAD2, SNAI1, CXCL17, ELOVL6, CLK4, FZD1, ATP11B, IGF1, STAG2, TLE2, SEMA4G, JAK3, IL3RA, SNAPC3, AMT, CYB561, TET1, KYAT3, ADAMTSL2, LIFR, GLT8D2, DDX60, ZFAND1, MICALL2, XAF1, FMOD, SCP2, MINDY2, GREM2, CRIP1, GOLGB1, VLDLR, SLC43A1, FST, ANK3, H2BC13, PFKL, OXR1, CEP72, PLTP, CENPC, FBLN2, CRISPLD2, FUNDC1, ARID4A, FAM199X, ANKLE1, ACSL3, CEP55, FHL2, RUBCNL, H1-0, DLX2, TNFSF13, PLAG1, FGF7, DCN, MZF1, ANKRD1, IGSF6, COL28A1, NIPBL, ZFX, CSRP2, IRAG1, ZHX1, SDSL, IFT74, LFNG, ISOC1, PRPF38B, FKBP14, FEZ1, SEPTIN6, ZNF260, ATP11C, EPHB3, DMXL1, FANCL, VPS13A, DIAPH3, RIN3, PROKR1, RUNX1T1, MATN4, SPARC, RPGRIP1L, NREP, ANXA2, SOX5, COL27A1, MAMDC4, PCDHGA2, NPAS4, CACNA1G, KTN1, ACBD5, SAMD5, IMPACT, CRELD1, TGFB2, IFT80, TTYH1, ADAM19, TSPYL4, MSI2, OLFML3, MGMT, SH3BP5, MSS51, SOD3, GRPR, GPR173, AK5, SP100, FZD2, TTC3, DUOXA1, SULF2, PILRA, RNPC3, PCCB, PGK1, TUT4, MPEG1, ID3, PREX2, REXO2, CNN2, POLA1, DUSP8, THBS3, PRSS22, SH3BGRL, ANTXR1, PHF20L1, MARK1, CCDC80, SETBP1, PROB1, NOD1, KIRREL3, EFCAB11, ADAM33, XRRA1, MDFI, DNM1L, ADGRE5, S100A16, PPP1R1B, PGGHG, PLAT, KRT19, SELENOH, ARHGEF15, PCDHB16, LRRC4C, ERBIN, WFDC12, NFKBIE, KRT83, GPC4, RAB40B, GSDMD, FAM135B, GABBR1, BRCA2, S100A4, PLK1, MTSS1, TCF4, ASPM, SCN2A, RSU1, UBE2V2, RHOJ, PFKP, CYP4B1, TRAF3IP3, SLC66A3, AKR1B10, COL17A1, LUC7L2, YPEL4, CEACAM1, CNGA2, IFITM2, CCNL2, NPR1, ZBTB16, CYP7B1, ERG28, TNNI2, FADS2, PCDHB12, TLR6, SNX32, FAM161A, SYTL2, CEP70, ADAMTS16, CERS4, PDLIM5, CDSN, ROCK2, H2BC6, OXCT1, SORCS1, BRCC3, PPOX, WDR72, RTN4R, PIK3C2A, HTRA4, RBMS3, MAML2, ODR4, THSD7A, TMEM175, ORM1, RASL11B, MYADM, MEIS2, SMARCAD1, HELLS, GYS1, RINL, TRPV1, LGALS9, ABCA1, LMO7, ARFGAP3, RGS11, CARMIL3, BLOC1S1, CENPA, HYCC2, TNFAIP3, SEC16B, ZNF148, SENP7, BBS1, SMAD6, MOSPD2, TNFAIP6, BCL3, LBH, FLT3LG, TMEM184A, GALE, NRM, SLC16A3, MAP3K14, PCDHGA4, KIZ, LUC7L3, RNF144A, CENPM, CNTNAP1, LTO1, TRO, FSTL1, ABHD18, CAPNS2, LGALSL, LRRCC1, EPB41L2, HELZ2, GJB5

Column: PTR-40-6154-s001.xlsx-Sheet1-Unnamed_214
Genes (1782): SAP30BP, NAP1L2, DYRK1A, H4C8, CD274, GPAT4, POLR3A, TAF13, RUNDC3A, EPC1, SGMS2, RNASEK, ZBTB43, SLC25A25, GRAMD1C, STX3, PLEKHB2, USP27X, SLC19A1, SIPA1L3, MARCHF8, ORMDL3, GLA, TBC1D2, DOCK9, ZBTB39, SEC23B, POPDC2, AXIN1, AEN, CHRNB2, USP37, POLE4, RITA1, PIH1D2, SCO1, LEMD2, SOCS7, PSMB3, PIM3, CD300A, USP10, NUP153, CPM, TMEM91, DOHH, MCM2, MOK, BAP1, RBSN, KRT16, GEMIN5, CTSD, PPFIA4, UBAP1L, MRPS22, NLN, POLR2H, THEM6, MED8, PSMB6, NEU1, CHPF2, FBXO45, TGM3, OLR1, ZSCAN25, WIPI2, DGKE, TSLIG3A, ELOA, SLC3A2, SAT1, BOP1, GNMT, DNAAF5, HSPA8, KCNAB2, RHO, BRME1, NUFIP1, SS18L1, PYCR3, PEX16, CTDP1, DDIT3, ABAT, TEDC2, PCOLCE2, PHF5A, MDM2, PDHB, FBXO33, FAM171B, POLN, PHF23, AMPD1, BID, GABARAPL1, ARL4A, LPIN3, ZNRF3, SERAC1, TRMT61B, PSMD6, ASB6, GCLM, LRRC57, MAP2K3, AMBRA1, NHP2, WDR18, AMFR, HUS1, MFSD6, TXN2, IFRD2, FBXW10, INIP, UPP1, MIEF2, ZBTB40, NFE2L2, PELO, COBLL1, EEF1AKMT4, HGSNAT, CBR3, LIX1, SWSAP1, CYSTM1, ADSS1, CDV3, STAR, FOSL1, SGPL1, CDK2AP2, AFG2A, BUD31, SLC43A2, ABI3, ANKRD9, HEATR1, MRTO4, SAC3D1, DNAAF2, LCT, UBE2J1, HYOU1, HSF2, SF3B4, TLE4, ABCF1, WDR55, LRRC24, ZFAND5, EPHA2, TDRP, PIK3R3, DEPDC7, PRR13, OIT3, CD72, VPS37B, EXOSC5, GNS, IFI30, WDR89, ANAPC7, ACOT13, TIGAR, ATP13A4, PLK3, SLC26A6, KCNK15, CNOT11, RIOX2, PARS2, NFIL3, KIF5C, POLR3D, CEP85, ELOVL4, CSTF3, MIGA1, TSEN54, EEF1A2, LAPTM4B, SDAD1, USP14, LRRC14B, ZMYND19, CFAP184, ITPA, TENT5C, EMILIN2, GDPGP1, ZBTB17, CSRNP1, GPAT3, MAX, FIZ1, GGCT, RBM15B, TDG, RAB11FIP1, BAIAP3, MAFF, SAXO4, ARMC7, GIPC2, STIP1, NUDT6, LPIN2, USP7, MED10, UBE2J2, RNF44, CACTIN, CRTC3, YKT6, GSTA5, TXNL4A, HACD3, PSMD7, MON1A, CNNM4, GEMIN2, CIAO3, NGDN, SPRED2, CYCS, BDKRB2, CRAT, CTSA, ATP1A3, ATG12, SRPK1, RHPN2, GPATCH4, RAB31, WFIKKN2, OGG1, MRPL43, TREML4, LAT2, PEX11A, RUVBL1, TAGAP, METTL22, CCDC25, KLF16, HMGA2, QSOX1, GTPBP4, HAVCR2, HMGA1, RIPK2, PSME3, LBHD1, UBL7, CLPX, KBTBD8, API5, EFNB3, MRPL12, ACADL, PRMT5, UTP25, TOM1, RBMX2, SEPHS2, CIART, HERPUD2, CRCP, EFNA1, MAST1, POLR1E, SLC25A33, EIF3B, DDX24, ERCC5, STAM2, SPSB3, SDHAF1, ABT1, USB1, WDR73, PPA1, ATP6V1B2, DBR1, ANKRD33B, ZFP64, ZWINT, ATP6V0D1, RMC1, AFG2B, ATP8A2, TAF7, L3MBTL2, DCUN1D4, TSPAN5, PLIN2, UQCC1, MTFMT, SHLD2, TCF23, DNAJC11, CFAP53, CDC25A, RXRB, SMCR8, JMJD4, FXR2, CNOT9, CCT3, ADI1, MTTP, MPP4, TRIM66, GRWD1, DUSP5, GATAD2A, RBM19, NR2C2AP, ANGEL1, FXYD4, CIB1, HAGH, RHEBL1, ORC1, ZC3H12C, TOMM5, SNX11, SPRING1, B4GALT7, TMX2, LIN52, SLC12A9, SIRAL1, HOMER1, NYX, DCAF13, PHOSPHO1, MED26, ATG16L1, PVR, UBTD1, AHSA1, CDC45, TSEN15, PI4K2A, TBC1D15, ALKBH4, NFATC2IP, LZTS1, MYC, MED17, CMTM6, RBM34, AZIN1, SNRNP40, ENTPD6, TMEM198, HSPBAP1, ABCF2, SLC8B1, DHX38, ZC3H10, RAB3IP, PPAN, GALNT7, PRMT6, LARP1B, DDX20, CIPC, MAP3K11, ATG2B, MCTS2, PTP4A1, SLC23A3, CERCAM, LYRM1, TESK1, EIF4A3, UBOX5, DERPC, UBB, PPP1R10, ATP9A, LAMP1, DNAI7, RRP12, RHOBTB2, RNMT, PARVB, HSD3B7, GRK1, GRIN3A, IFITM10, GNPDA1, M6PR, EVPL, MRPS2, TRIM36, NOP16, TYRO3, FAM13A, PINX1, CAT, POLR2G, MSANTD4, BAX, BRF2, BPGM, ERAL1, KRT76, LCOR, UVRAG, DUSP1, DDX41, PACC1, VAC14, CLN8, NGF, TYW1, DCUN1D2, BUD23, PIAS4, VPS33A, SLC41A2, RALGPS1, TAF4B, RIOX1, GSR, HGS, SQSTM1, GSTA3, YJU2B, BMP6, PPP6R1, SAYSD1, SPRY2, MRM2, EPS8L2, SHKBP1, SHMT1, COA7, PMM1, WDR75, ATP6V1D, ELK4, DNAJA1, UBN1, TMEM120A, TAF1C, EDC3, HPDL, USP3, GRB2, MUL1, NOC3L, MCM3, RPS6KA2, PCTP, PUS7L, LRRC1, ZBTB44, GPATCH3, PRMT7, REEP6, PSMC1, PHETA1, YARS2, MLX, SMG5, VMA12, B3GNT4, ZXDC, TSR1, TWNK, RNH1, CBLL1, PLAGL2, MRPL46, PIN1, CCDC171, SCCPDH, PRG4, FAM222B, CREB3L4, LMTK2, ABHD4, ZSCAN12, NUP62, TMEM202, TALDO1, NABP1, ITGB2, PIP5K1A, COX5A, PDSS2, TGIF1, HYAL3, ZFPM1, SLC20A1, RAD23B, PPP1R16A, TMCO4, DNAJB9, ITGB7, EXTL3, SLC38A7, SLC16A13, PPP2CA, LRRC47, KLHL41, PIGM, DHX29, MFAP3L, LRRC51, FASTKD4, TRIM27, CFAP74, FARSA, ATP6V0A2, FBXO2, YRDC, GSTA2, PANX1, LCMT2, UHMK1, VWF, UNG, HSPA1B, ZSWIM4, NUP93, VRK2, SPDEF, FERMT3, AHCTF1, TRIM43, CMTR2, EXOC3, EAF2, PSMD13, EPDR1, RAB20, PRPS1, MAPK6, SEZ6L2, DPP7, LY96, BEND6, CSRNP2, GPN2, OLFM1, HOXB4, IER5, UCK1, BEND3, PHLDA1, RELT, POLR3G, BTNL9, PTRH1, ATF1, POMP, PRDM4, ITPKC, GALNT10, PPARD, WFIKKN1, METAP1, PHTF2, GCLC, MYH11, POP5, SCNM1, BANP, RRP9, GADD45G, SPRYD4, DHFR, IFRD1, UTP6, KDSR, MYD88, PSMA4, PHAF1, TRMT61A, YAF2, PSMB5, FAIM, CREG1, PRPSAP1, PIWIL2, NAPEPLD, PSMD14, POLR1B, CCDC117, NSUN2, FOSB, PRDX1, SGK1, AMPD3, PSMA1, PRPF4, TBCB, LYSET, CNGA3, CREM, NOCT, PARD6B, FAF1, TSHZ1, MREG, LRRC28, ANKRD61, PARVG, RNF185, TEAD4, HSPA4L, SLC35H1, SEMA7A, TMEM41B, LSMEM1, RAB5IF, ATP6V0B, SMYD4, VASH2, IST1, ACSL1, MAFK, PSMD3, WDR20, ZNHIT2, NHLRC3, METTL13, FEN1, SLC67A2, DCBLD1, GADD45A, CYB5D1, TEX264, ATXN7L2, HSPA1A, ADRA2A, PTGES2, CAMSAP1, NR1D1, PLB1, GTF2H1, ABITRAM, POR, HFE, PYGM, HILPDA, COASY, USP39, ECSIT, LRRC8B, RCE1, KCTD13, MMD, SAMD4B, NQO1, SLC22A4, PSME3IP1, CLBA1, MPV17L, PIP4K2A, XPOT, BLCAP, PTGR1, AVL9, COG8, FNIP2, NOP56, COPRS, NOP9, DUSP28, IRS2, PTTG1IP, SNX30, TRIM69, ADGRA1, ING2, TTN, BOLA1, PHC2, CSNK1E, ST6GALNAC2, TAF1A, NXT1, PRELID3B, ENPP4, TEF, ALS2, PPP1R15A, GSTA1, TTC1, RPUSD2, MTIF3, REEP1, ORMDL2, RHBDD1, GBE1, RNF223, KRT8, TSPAN33, CCNT1, PSMD12, NEDD4L, ETF1, ATG5, UBFD1, ATG4D, PWP1, ENTPD5, UTP18, SLC20A2, SLC41A1, SLC38A12, METTL16, EID3, HELB, MRPS30, TMEM79, MOB2, RNF149, GCC1, KCMF1, ETHE1, SINHCAF, SHQ1, DHX37, RPF1, TMEM74, MAD2L1BP, NLE1, NKAIN1, NPC1, ZNF418, PDHX, ALAS1, HELQ, MED28, MRPS7, REPS1, SCO2, ETS2, EXOG, SRFBP1, FRAT2, ATP6V1F, HSPA5, POLR3E, PRDM2, TERF2IP, KLHL15, RBM18, E2F6, CYP2U1, RXYLT1, LYPD6B, TXNRD3, ZPR1, CCNE1, ARID3B, ADAM17, CCDC81, SAP30, THOC5, YPEL5, MIEF1, C2CD2L, TOMM20, MAP2K2, ZNF697, DNAJB11, RBM45, PADI2, POP7, AIF1L, ALYREF, MRPL22, MAFG, SERPINI1, ZDHHC18, CYP1A1, FLVCR1, GSTP1, SAR1B, TAF6L, SLC1A2, GRPEL1, VAT1, GPR19, PRPF3, CNNM2, CHCHD4, CEP76, CCDC116, KLC2, JAKMIP3, TPST2, SLC35B1, MRM3, PPM1G, S100A3, GSTO2, INTS11, HBEGF, MRPL16, INO80B, GALNT11, UAP1L1, TOPORS, ORC2, NKRF, CEBPZ, BAG1, INTS14, RNF25, MGME1, EIF3D, TIMM23, DUSP9, UTP4, TIMM10, EIF2B4, KANSL2, NCOA3, SUMF1, ERCC8, ZBED5, HSPA13, MEGF11, TMC8, TECTA, LIG4, PSMD4, CEBPA, POLR2D, TEX30, TMEM115, RTCA, FBXO34, MPZL3, HDHD5, DTX2, ENOPH1, SLC16A10, TNFRSF12A, NAA16, INTS12, USPL1, PSMD9, CHAMP1, CCDC86, GABARAPL2, CADM4, SUMF2, ZSCAN20, SMG8, TMEM183A, RBM15, ELFN1, SOD1, SLC39A6, RANBP9, NIM1K, DHX8, NT5DC1, PDCD2L, GPCPD1, TXNL1, SEPTIN1, AAR2, TPRN, METTL18, SERPINE1, DDI2, CHORDC1, EAF1, SLC5A6, TMPPE, CLCN5, NIPAL1, PLCD4, SLC6A8, KLHL21, NAV3, CLP1, PPRC1, ORAI1, ZCCHC10, AMIGO1, DNAJB13, GTF2E1, PUS1, MTF1, ODC1, SLC25A19, TOX4, LAMA3, GCSH, STX1A, FAM180A, UTP23, SFN, TMEM50B, PTGES3, STRAP, H3C15, MACIR, PSMC2, OTULIN, SRM, GALR2, TARBP1, FOXJ3, CLK3, TRIM62, NAGPA, LSM1, PCGF6, BRD2, NIF3L1, CSTB, ARL4D, OSER1, NNAT, CPT1A, GFM1, ABHD13, ARID5A, AKT1S1, NDUFAF6, PSMD2, ZBTB24, PRSS16, CNPPD1, TLCD2, SLC39A7, APBA3, TTLL7, CCDC43, TRMO, TCAIM, OAZ1, PLEKHA3, GTPBP1, EXOSC4, NMT1, AIG1, COMTD1, NIP7, CCL25, DNAJB2, PCNX4, FZD8, XPC, NECAP1, PLEKHF2, PTGS2, MLF1, SLC48A1, GRHL2, SLC35F6, GON7, FAM161B, HVCN1, MYO18B, ATG101, TOR1A, LRP8, RAB43, VGF, TAF5L, JADE3, UBAP1, SPIN4, ABCB6, GSTO1, ABCC4, SHLD3, GDNF, GPC1, CCDC106, ERN1, NASP, MRPL3, SURF6, CYBRD1, TMEM201, HSPH1, PYCR2, NT5DC3, RBM38, PRUNE1, GPRIN2, RAD54L2, HIRA, QTRT2, FZD3, LIMK1, CLPTM1L, TRMT6, MRPS11, ORMDL1, HCCS, GCH1, RNF8, ACTL6A, MED27, BLOC1S4, UTP15, DVL2, NDFIP2, DYNLL2, SLC25A26, TFAP4, UBQLN4, SPIRE1, MFSD11, FAM53A, MEPCE, CEBPB, WDR62, MSH6, MIEN1, OSGIN1, ABCC1, TLE1, SGF29, MAP7D2, IL20RB, PLA2G6, MOAP1, IMP4, SDE2, OSTM1, DPM2, PLAA, B4GALNT3, PSMC5, CCNF, DIABLO, SACK1H, MLKL, BRAP, RIPK1, TACO1, EIF5, RND1, CD300LB, ANKRD66, SLC1A4, ZNF394, ZFHX2, ELAVL1, GARIN1A, RCAN1, NOL11, PLAUR, DOT1L, DPH2, SLC19A2, SLCO4A1, ZBTB21, MMP10, MIER2, ACTR5, SSMEM1, AGPAT5, NUP54, PSMC4, CDNF, PPP2R2A, GPR63, CTSB, LIMD1, METTL6, KIF2A, CAMLG, UPF1, ZBED4, ARIH2, DDX27, LRRC20, TTC27, TMEM267, ATF3, SLU7, CCT7, FBXO38, TNFRSF21, BTG3, NR1D2, MSANTD3, MED22, MRPS18B, NOB1, CIAPIN1, SSX2IP, KBTBD2, FITM2, SCML4, NMD3, ABTB2, PGAM2, PLCXD2, TMA16, SLC16A5, SETD1A, AMD1, ADGRA3, DUSP16, B3GNT2, ERC2, PSMC3, THEM4, GBA1, MTA2, URB1, MED29, HSP90AA1, VPS18, NDUFAF4, SMN1, SDCBP2, LYSMD1, EEIG1, ANGPTL4, PABPC1L, RBBP4, PIM1, SLC35E4, BAG3, DDX31, GLUL, TAF3, RNF183, ZFP69, HSPB8, RNF11, QPCTL, ETV3, PTPRN, SLC66A1, ATP23, FGFBP1, CRYBG3, PTDSS1, TXNDC2, PITHD1, TCN1, PPAT, WRAP73, DNAJC2, HDC, SLC35E3, ATP6V1C1, SLC30A1, TNFRSF10B, DNAJB6, AARS2, ALG1, SERTAD1, VWCE, CDCP1, AATF, OPN3, FLCN, TEX10, SLC35C1, ZNG1A, ACKR2, OTUD3, ZNF319, RASAL2, HIC2, PCID2, KBTBD6, VPS50, CDKN2AIP, ZDHHC14, AGGF1, PDCD2, BBLN, RPP40, BLTP3B, AHCYL2, LYSMD2, LETM1, MLLT11, WDR81, GP5, RETREG3, ALOXE3, LAMC2, FTL, TGFBRAP1, UTP20, MRPS6, SSTR5, ARV1, DDX39A, TBL3, DDX21, DNAJA4, BLOC1S3, WFDC3, HAL, CDH24, GRPEL2, PSMA7, PSMB4, LGR6, AARS1, TMEM179, JAGN1, NOXRED1, UNC45A, FBXO30, KCTD20, NECTIN1, VPS26A, USP31, TOLLIP, IPMK, TBKBP1, CCDC124, CATSPERD, MMP15, TCEANC, ZKSCAN5, TESMIN, TRIM17, POM121, ETV5, STRIP2, SERPINA9, HSPA14, BPIFC, CRLF3, FASTKD5, DEDD2, NPLOC4, PEX13, PSMD11, GFPT2, RCC1, ATP6V1A, CALR3, DIS3, NUP98, ST6GALNAC4, RAN, SPNS1, ADAT3, SAP30L, MFSD1, DNAJA2, SHTN1, ADRM1, TMEM38A, NTMT1, ARFGEF2, ST13, RETREG2, PHF1, TYMP, WFS1, DYRK3, CDC34, DDX52, AGRP, COX10, NAPA, PDE12, RBM27, ZXDA, YTHDF2, ESAM, SERGEF, HSDL1, PRKAR1B, CHPF, HTATIP2, ARHGAP22, IRX2, LEPR, COMMD2, ARHGAP44, RPL7L1, PGAM5, ATG14, WDR5, JTB, RBM14, PCNA, WDR3, TRAF6, ZSWIM6, NPHP4, NOP2, ZMPSTE24, TRIM71, GTF2F1, PROCR, CDK5R1, MDN1, ARHGEF5, DCUN1D3, SGSM3, PHF7, WDR12, PRSS35, IGHMBP2, PSMA2, ERCC3, HMGXB3, TOMM34, KLF5, MOCS3, MAP1S, IER3, ACOT2, BTBD18, MTRR, VPS11, SIN3B, TMEM62, NOL10, TDRD6, ZW10, CMAS, OSGIN2, EFCAB6, DUSP2, FAM219A, RNF115, RC3H1, ELMO1, WDR25, PES1, HSPA4, PPP2CB, RNF19B, TBR1, ETV4, URGCP, PRKRIP1, PLEKHG6, EIF6, ICMT, DNASE2, GTF2A1, FTSJ3, PGRMC1, BSDC1, SNX8, CHD7, FLYWCH1, CLDND1, DUSP6, PSMD5, PEDS1, LGALS8, KLHL11, PLEKHM2, MICU1, IL17RA, COQ10B, NOLC1, SBK1, TOR2A, NSUN3, USP20, GET3, MBD1, BTAF1, CERS3, SEMA4D, TMEM185B, TRMT44, TEX2, MOCOS, PGD, BPNT1, RIOK2, GGA2, ATP6V1H, RPA1, UBE2F, TIPARP, BAZ1A, RPS19BP1, PYM1, PSMD1, ECD, FHDC1, CCNO, GSS, MAP3K13, UBC, TFE3, MCM10, DNAJB1, STARD3, PIGL, GGPS1, GPANK1, POLR2A, GHITM, P2RY2, RWDD4, RRS1, TUBA4A, TIMM29, ASF1A, DUSP10, PLET1, WDR45B, DIS3L, IL12RB1, DDX18, IGSF9B, APOE, GSTA4, TFRC, KNOP1, TRMT10C, LIN54, DDX54, VWA1, ATMIN, BRPF1, SLC52A2, GMPS, SCAF4, GDPD1, TATDN2, NCKIPSD, GNL2, BAMBI, CGAS, RCC1L, ZCCHC3, PNPLA2, OTUD6B, CEP19, SLC25A38, H2AC18, GAREM1, DCAF12, KLHL2, ADPRM, BLVRB, THOP1, LY6G5B, CD151, SNIP1, GNL3, CLN5, NFKBIB, NIFK, PPP2R1B, UPK1A, AKIRIN1, NKIRAS1, IL33R, MTMR10, PSMB7, NAA80, RPP38, DGCR8, ULK1, RAE1, KPNA1, ATP6V0C, RBM48, CRELD2, BYSL, RANGAP1, ATG2A, TRMT10A, MLH3, B3GNT3, SLC61A1, DIP2B, CSF1R, KRT5, ARL8B, NUP50, ZNRD2, KTI12, RTL9, PIEZO1, POLRMT, HGH1, CTSL, SLC10A3, TRAPPC13, CRABP2, SIRT1, CRKL, NIPA2, NOL6, RTN4IP1, DCAF10, CD7, STAB1, CCDC51, FAM53C, PRTG, SPG21, P2RX6, DOC2A, EXD1, LIN37, PSMA3, MARCHF3, PIP4K2C, GTF2F2, PDE2A, MRPL45, WBP2, TUT1, GTPBP3, HSF1, SLC16A11, NLK, UMPS, SLX9, CDPF1, KAT14, DENND5B, ZSWIM1, PLPBP, GPRC5A, PNO1, FAM220A, DTWD2, RASGEF1B, RMP64, SRPRB, GIT1, CCNJ, PRRG4, RRAGC, ELAC2, UBE2G2, EMC6, PHF21B, ERO1B, SLC39A4, TBCEL, CDT1, EIPR1, TOB2, MAP3K9, ITGA7, CAGE1, NAA25, SPRYD7, IL36G, RSL1D1, SIMC1, SMOX, AVPI1, SCAMP1, NAPB, RIBC1, TIMM13, SLC17A7, FDX1, PDXP, B3GALT6, RUSC1, ABCC2, CCDC137, PKP3, OBSCN, STK35, SENP3, IQCK, CAB39, NOMO1, ZNF112, SPTBN4, IPPK, SLC11A1, CLPP, ZMYM1, TOR1AIP2, DGAT2, SH3BP2, LRRC41, NCBP1, CLPTM1, MAK16, ZNHIT3, RRN3, ATP6V0E2, INSL6, PPTC7, WRAP53, PPCS, SLC16A6, ITPRID2, ABL2, NOL9, MEF2B, AMHR2, LRRC59, NUDT15, ACSBG1, AVEN, ATAD3A, FASTKD3, AMMECR1L, FASTKD2, PKDCC, LAYN, UBQLN1, PAK1IP1, TRUB2, ZSCAN18, LRP10, TMEM236, MRPL38, HIF1AN, GLMP, TAF12, PIGW, DUSP3, CNBP, NUDC, PRICKLE4, KLHDC4, AKAP10, EREG, FGF21, GFER, WNT9A, PSMB2, EEF1E1, GLRX5, CD68, CACYBP, PHKG1, AAGAB, TRAPPC10, HMOX1, NOP14, CFAP300, ZBTB9, EIF1AD, DNMT3L, LTV1, FDXR, LINS1, CBFB, TFB2M, LRRFIP2, SLC25A44, MTFR1L, RDH13, TUBB4B, SLC7A11, STK4, PITRM1, TXNRD1, SLC15A4, HPX, PEPD, ATP1B3, TXN, CBR1, MYO19, ME2, VWA3A, LONRF1, MYBBP1A, PRR7, ZBTB2, MYRFL, PHOSPHO2, ZC3HC1, TRIM37, EPB41, RASSF5, TRIB3, DLGAP1, CHCHD2, SNRPA1, EIF2S1, TEX14, RFK, MED18, IGDCC4, MIER3, IDE, SRXN1, TMEM158, RAD9A, CCDC170, MRPS31, QRSL1, DMRTA2, AFG3L2, RNF225, OSBPL10, MIS12, LSG1, SLC16A1, GRAMD2B, B3GNT6, SMAD7, ZFAND2A, RND2, HMGCL, RCL1, ITPRIPL2, NUBP2, SLC17A5, HDAC6, ASB4, CPSF4, RAB3B, ESD, PWP2, WDR74, ME1, UFSP1, PSMA5, RPUSD4, NRCAM, RARS1, NEK10, HSPE1, PRDX6, CIMAP2, CACUL1, PAFAH2, MORC3, DUSP4, GRTP1, HNRNPAB, KLF11, BTBD10, TMEM192, ILRUN, CRY1, WHAMM, VCP, ZFP36, CTR9, KLHL42, CDKL3, GRHL1, GAS2L1, CNBD2, EIF2B3, BLOC1S2, SPRY4, ZSWIM7, ABHD3, ELP5, THAP7, ATIC, GTF3C4, TENT4B, MRPL10, UBE2O, PSMD8, POLR1A, DRC9
